Paper: PMC11761649 (part 2 of 2)
Source: Rummagene, which extracts columns of genes from supplementary tables. Genes are given as human symbols even where the study used another organism, and not in the table's order.

Column: media-2.xlsx-supplementary_table_16-Unnamed_2
Genes (33): ABCA3, AKAP12, AMIGO2, ANKRD1, ANOS1, ATG16L2, B4GALNT3, C1QTNF1, C5, CCL20, CD22, CD59, COQ8A, CREB3L4, CTSF, CTSO, DHRS12, EVC, GAS6, IL37, INHBA, LAMA3, LAMC2, PI3, RAP1GAP2, RGCC, RINL, SLC6A14, SLC9A2, ST6GAL1, SUMF1, THSD4, TRAPPC6A

Column: media-2.xlsx-supplementary_table_24-Spatial_transcriptomics_treat_vs_control_bulk
Genes (2121): A2ML1, AARSD1, ABAT, ABCA1, ABCA3, ABCB6, ABCC1, ABCC2, ABCC3, ABCC4, ABCC6, ABCD1, ABCF3, ABCG1, ABCG2, ABHD11, ABHD6, ABL2, ABO, ABTB2, ACACB, ACAP2, ACE, ACKR3, ACLY, ACP5, ACTN2, ACTN4, ACVR1, ACVR1B, ACVR2A, ACYP2, ADAM10, ADAM12, ADAM17, ADAMTS1, ADAMTS12, ADAMTS5, ADAR, ADGRB1, ADGRB2, ADGRE2, ADGRE5, ADGRG6, ADGRL1, ADIPOR1, ADIPOR2, ADM, ADORA2B, ADRB2, ADTRP, AFF1, AFG1L, AFG2B, AGAP3, AGMAT, AHCY, AHR, AHRR, AIF1L, AIFM1, AIM2, AIMP2, AJAP1, AKAP11, AKR1B1, AKR1C1, AKT3, ALCAM, ALDH2, ALDH7A1, ALDOA, ALG13, ALG6, ALOX5, ALPK1, ALPK3, ALYREF, AMACR, AMFR, ANGPT1, ANGPTL4, ANGPTL6, ANK1, ANKHD1, ANKK1, ANKRD13A, ANKRD44, ANKRD6, ANKS1A, ANKS6, ANKZF1, ANO1, ANP32E, ANPEP, ANXA5, ANXA8, AP1B1, AP1S3, AP2A1, AP2A2, AP3D1, AP3M2, APEX2, APH1B, API5, APLN, APOBEC3F, APOBEC3G, APOL1, APOL2, APOL3, APOL6, APOM, APP, APPBP2, AQP7, ARC, ARF1, ARHGAP35, ARHGEF2, ARID1A, ARID3B, ARL4D, ARL8B, ARMC5, ARMH3, ARNT, ARRB1, ARRB2, ARRDC3, ASCC3, ASH2L, ASIC1, ASTN2, ATAD3A, ATF2, ATF3, ATG10, ATG16L1, ATG5, ATG7, ATL1, ATL3, ATM, ATP10D, ATP13A2, ATP2A2, ATP5F1A, ATP7A, ATP7B, ATPAF1, ATPSCKMT, ATRX, ATXN1, ATXN2L, ATXN3, ATXN7L2, AUNIP, AURKA, AURKB, AXL, B4GAT1, BACE1, BACE2, BACH2, BAG2, BAG3, BAG6, BAIAP2, BAK1, BAP1, BARX2, BATF3, BAX, BBC3, BCAM, BCAR3, BCAS3, BCCIP, BCKDK, BCL10, BCL11A, BCL2A1, BCL2L1, BCL2L11, BCL6, BCL7B, BCL7C, BCOR, BCORL1, BCR, BDKRB2, BEAN1, BFSP1, BICRAL, BIK, BIRC5, BMAL1, BMP2, BMP4, BMPR2, BNC1, BNIP3, BRAF, BRCA1, BRCA2, BRD3, BRI3BP, BSDC1, BST2, BTAF1, BTBD9, BTK, BUB1, C1QBP, C1QTNF1, C1RL, C4A, C4B, C5, CA12, CA9, CABYR, CACNA1C, CACNA2D1, CACNG4, CACYBP, CAD, CADM4, CALCRL, CAMK1, CAMSAP2, CAPN1, CARD10, CARD14, CARD8, CARF, CASP1, CASP7, CASP8, CASP9, CASZ1, CAT, CATSPER2, CAVIN3, CBARP, CBLB, CBLN3, CBR1, CBX5, CBX7, CCBE1, CCDC124, CCDC136, CCDC137, CCDC14, CCDC7, CCDC80, CCDC86, CCL28, CCN2, CCNA1, CCNB1, CCND2, CCND3, CCNE1, CCNO, CCNY, CCT2, CCT3, CCT5, CCT6A, CCT7, CCT8, CD101, CD109, CD151, CD274, CD276, CD2BP2, CD302, CD320, CD33, CD3E, CD4, CD40, CD55, CD82, CD83, CDA, CDC123, CDC20, CDC25A, CDC25C, CDC34, CDC37, CDC6, CDC73, CDCA3, CDH1, CDH11, CDH13, CDH2, CDH3, CDK1, CDK14, CDK16, CDK18, CDK2, CDK3, CDK4, CDK6, CDKN1A, CDKN1B, CDKN2AIP, CDX2, CEACAM1, CEBPA, CELSR1, CELSR3, CEMIP2, CENPB, CENPV, CEP112, CEP128, CEP19, CEP44, CEP55, CEP85, CFAP263, CFDP1, CFL2, CGAS, CGB3, CGRRF1, CHAF1A, CHD3, CHD7, CHEK1, CHKA, CHRAC1, CHRM3, CHRNB1, CIITA, CILP2, CIP2A, CISD2, CKS2, CLCN4, CLDN1, CLDN7, CLIC3, CLK4, CLN3, CLN5, CLOCK, CLPTM1L, CLSTN3, CMSS1, CMTM8, CMYA5, CNKSR3, CNP, CNTLN, CNTNAP4, COASY, COBLL1, COCH, COIL, COL17A1, COL18A1, COL1A2, COL2A1, COL4A5, COL5A1, COL5A2, COL7A1, COMP, COPS5, COQ8A, CORO1C, COXFA4, CPA4, CPA6, CPEB1, CPEB2, CPS1, CPT1A, CREB1, CRY2, CRYBB3, CRYBG1, CRYGS, CRYZL1, CSF1, CSF1R, CSF2, CSF3, CSK, CSNK2A2, CSPG4, CSRP1, CTBP2, CTDSPL, CTHRC1, CTNNB1, CTRL, CTSA, CTSC, CTSH, CTSK, CTSL, CUBN, CUEDC2, CUZD1, CXADR, CXCL10, CXCL11, CXCL16, CXCL2, CYCS, CYFIP2, CYP20A1, CYP27B1, CYREN, CYTH2, DAB2, DACT2, DAP, DAXX, DBN1, DCLK1, DDB2, DDIT3, DDR1, DDR2, DDX10, DDX19A, DDX27, DDX28, DDX3Y, DDX43, DEPDC7, DHCR24, DHCR7, DHFR, DHODH, DHRS1, DHRS2, DHX57, DHX9, DIP2A, DIS3, DKC1, DKK1, DKK3, DLG4, DLK2, DLL1, DLX4, DMBX1, DMD, DMRT2, DMXL2, DNAAF19, DNAH1, DNAH11, DNAH14, DNAH5, DNAJA1, DNAJA3, DNAJB5, DNAJC17, DNAJC9, DNM1, DNMT1, DNMT3A, DNPEP, DOCK9, DOK7, DPAGT1, DPF3, DPP8, DPYD, DPYSL2, DRAM1, DRC3, DRG1, DSG2, DST, DTNBP1, DUOXA1, DUSP23, DUSP5, DUSP6, DVL1, DVL2, DYRK1A, DYRK1B, DZIP1L, E2F1, E2F3, E2F4, E4F1, EBP, ECE1, ECHS1, ECPAS, EDIL3, EDN1, EEF1A2, EEF1G, EFHC1, EFNB2, EFS, EFTUD2, EGFL7, EGFR, EGLN1, EGLN3, EGR2, EGR3, EGR4, EHBP1, EHF, EHMT2, EIF1B, EIF2AK2, EIF2AK3, EIF3C, EIF4A1, EIF4A3, EIF4E, EIF4EBP1, EIF4EBP2, EIF4G1, EIF5A, EIPR1, ELAC1, ELAC2, ELF4, ELK3, ELMOD1, ELMOD2, EMP1, ENG, ENO2, ENOSF1, ENOX2, ENPEP, EP300, EPCAM, EPDR1, EPHA10, EPHA2, EPHA4, EPHB2, EPHB6, EPM2AIP1, EPOR, ERAP1, ERBB2, ERC1, ERCC1, ERCC5, ERCC6L, EREG, ERG28, ERGIC2, ERMAP, ERRFI1, ETS1, ETV1, ETV6, EWSR1, EXO1, EZH1, EZH2, F12, F2R, F2RL1, F7, F8, FADD, FAF2, FAM117B, FAM131C, FAM161A, FAM168A, FANCA, FANCI, FAP, FAR1, FAS, FASN, FASTKD4, FAT1, FAT3, FBLN5, FBP1, FBXO16, FBXO42, FBXO43, FBXO45, FBXW7, FCGBP, FCMR, FDFT1, FDPS, FEN1, FERMT3, FES, FEZ1, FGF1, FGF2, FGFR2, FGFR3, FGFR4, FH, FHAD1, FHL3, FHOD1, FIBCD1, FILIP1L, FKTN, FLI1, FLII, FLNC, FLRT3, FLT3LG, FLYWCH1, FMC1, FMN1, FMO5, FNDC3B, FNTA, FOLR1, FOSL1, FOXA2, FOXC1, FOXC2, FOXD2, FOXE1, FOXM1, FOXO4, FOXRED1, FRA10AC1, FRAS1, FREM2, FRMD6, FSCN1, FSIP1, FST, FSTL3, FUCA1, FURIN, FUS, FUT3, FUT8, FXR2, FYN, FZD1, FZD10, G6PD, GAA, GAB1, GAB2, GABBR1, GABRA3, GABRP, GAD1, GADD45G, GALK1, GALNS, GANAB, GAP43, GAS2L1, GATA2, GBE1, GBF1, GBP1, GBP5, GBX2, GCH1, GCN1, GDA, GDF15, GGT1, GHITM, GIPC1, GJA1, GJB6, GJC1, GLA, GLB1, GLDN, GLI3, GLIPR2, GLRB, GLS, GLT8D2, GLYR1, GMDS, GMPS, GNAO1, GNL2, GNPAT, GNS, GORAB, GOT1, GPATCH11, GPN1, GPR137, GPR39, GPR63, GPRASP1, GPRASP2, GPRC5B, GPRC5C, GPRIN2, GPX2, GRAMD1A, GRAMD2B, GRHL2, GRK5, GRN, GRWD1, GSDMB, GSDMC, GSE1, GSK3A, GSK3B, GSR, GSTO1, GTF3C1, GTPBP1, GTPBP4, GUSB, GXYLT2, GYS1, H2AX, HAS2, HAX1, HBEGF, HCAR2, HCAR3, HCFC1, HDAC1, HDAC3, HDAC4, HDAC5, HDAC6, HDAC8, HDAC9, HEATR5A, HECA, HERC6, HES1, HES4, HES6, HEXA, HEXB, HEXIM1, HFE, HGH1, HIPK2, HIPK3, HK1, HK2, HLX, HMGA1, HMGB3, HMGCR, HMOX1, HNRNPF, HNRNPM, HOXA10, HOXA11, HOXA13, HOXA9, HOXB5, HOXB7, HOXC13, HOXD10, HOXD9, HPCAL1, HPSE, HSD11B2, HSD17B1, HSD17B10, HSDL1, HSF4, HSPA1L, HSPA8, HSPA9, HSPB8, HSPBP1, HSPD1, HSPG2, HTR1D, HTR2C, HTR7, HTRA1, HYOU1, IARS2, ICA1, ICAM1, ICAM4, ICAM5, IDE, IDH1, IDUA, IFI16, IFI35, IFI44L, IFIH1, IFIT1, IFIT2, IFIT3, IFITM1, IFNAR1, IFNAR2, IGBP1, IGF2BP1, IGF2BP2, IGF2BP3, IGF2R, IGFBP2, IGSF8, IKBKG, IKZF2, IKZF4, IL10RB, IL11, IL11RA, IL13RA1, IL15RA, IL16, IL18R1, IL1A, IL1B, IL1R1, IL1RAP, IL22RA1, IL3, IL36R, IL4R, IL6, IL6R, IL9R, IMPDH1, IMPDH2, INHA, INHBB, INKA2, INO80D, INPP4B, INPP5D, INPPL1, INSR, IPO11, IPO5, IPO9, IQSEC1, IRAK1, IRAK4, IRF1, IRF5, IRF7, IRS2, ISOC2, ITGA1, ITGA2B, ITGA5, ITGAV, ITGB1BP2, ITGB2, ITGB3, ITGB4, ITGB6, ITPR1, ITPR3, ITPRID2, IVNS1ABP, JAK1, JAK2, JDP2, JMJD4, JPH1, JPH2, JUP, KCNAB3, KCNC3, KCNC4, KCNIP2, KCNJ12, KCNJ15, KCNK1, KCNK6, KCNMA1, KCNQ1, KCTD11, KCTD20, KCTD5, KDM3A, KDM5B, KDM6A, KEAP1, KHK, KIAA2013, KIF20A, KIF2C, KIF5B, KITLG, KLF4, KLHL24, KLHL27, KLK10, KLK6, KMO, KMT2D, KNSTRN, KPNA1, KPNA2, KPNA6, KPNB1, L1CAM, LACC1, LAD1, LAG3, LAMA3, LAMC2, LAMP2, LAMP3, LANCL2, LARP4, LATS1, LATS2, LCK, LDB3, LDHA, LDLR, LEF1, LENG8, LGALSL, LGR6, LIFR, LIG3, LIPG, LMBR1L, LMNB1, LMX1B, LOX, LOXL1, LOXL2, LPAR1, LPAR3, LPXN, LRATD2, LRG1, LRP1, LRP5, LRP6, LRRC20, LRRC3, LRRC45, LRRC59, LSG1, LTA4H, LTBP1, LTBP2, LTK, LURAP1, LY75, LYAR, LYN, MAB21L1, MAD1L1, MAEA, MAF, MAFF, MAGEA1, MAGEA12, MAGEA4, MAGEB2, MAGI3, MAL2, MAML2, MAN1A1, MAN1B1, MAN2B1, MANEA, MAOA, MAP1LC3B, MAP2, MAP2K5, MAP3K1, MAP3K20, MAP3K5, MAP3K7CL, MAP4, MAP4K4, MAP4K5, MAP7D1, MAPK3, MAPK8, MAPK8IP1, MAPK8IP2, MAPK8IP3, MAPKAPK2, MAPRE2, MAPT, MCAM, MCCC1, MCM2, MCM3, MCM4, MCM5, MCM6, MCM7, MCPH1, MCTP2, MDFIC, MDM2, MDM4, MECOM, MED1, MEF2A, MEIS1, MEIS2, MEIS3, MELK, MEPCE, MERTK, METTL13, METTL18, METTL2A, METTL3, MFAP5, MFF, MFGE8, MFN2, MGMT, MICA, MICAL2, MICB, MIEN1, MINDY1, MINDY2, MINPP1, MITF, MKI67, MKRN2, MLXIP, MLXIPL, MMACHC, MMADHC, MME, MMP11, MMP12, MMP14, MMRN2, MNX1, MOB2, MOV10, MPDU1, MPDZ, MPI, MPP7, MR1, MRC2, MRE11, MRM3, MRPL45, MRTFB, MSC, MSH2, MSH3, MSI2, MSN, MST1, MST1R, MTA2, MTAP, MTERF2, MTHFD1, MTHFR, MTOR, MTR, MUC1, MVD, MVP, MX1, MXD1, MXRA7, MYB, MYBBP1A, MYBL2, MYC, MYCBP, MYCL, MYCN, MYD88, MYH1, MYH10, MYH4, MYLK, MYLK2, MYNN, MYO1B, MYO1C, MYO1E, MYO6, MYOF, N4BP2, NAA15, NAA40, NAIP, NAP1L5, NAV1, NAV2, NBL1, NCEH1, NCF2, NCOA1, NCOA2, NCOA4, NCOR1, NCOR2, NCS1, NCSTN, NDRG1, NDRG2, NDRG4, NDUFAB1, NECAB2, NECTIN1, NEDD9, NEIL3, NEK3, NEK4, NEK6, NEK8, NF1, NF2, NFAT5, NFATC2, NFATC4, NFE2L3, NFKB1, NFKB2, NFX1, NGB, NGDN, NHERF2, NIBAN1, NIPSNAP1, NLRC5, NLRP1, NLRP2, NLRP3, NMB, NME1, NMNAT1, NOA1, NOD1, NOD2, NOL4L, NOLC1, NOM1, NOP2, NOSTRIN, NOTCH1, NOTCH2NLA, NOTCH3, NPC1, NPFFR2, NPM3, NPR1, NQO1, NR1H3, NR2C2, NR3C1, NR6A1, NRAS, NREP, NRF1, NRN1, NRP2, NRSN2, NSD2, NSUN2, NT5DC3, NT5E, NTMT1, NTN1, NTN4, NTNG2, NTSR1, NUAK2, NUCB2, NUDCD1, NUDCD2, NUDT1, NUMA1, NUP153, NUP214, NUP62, NUP93, NVL, NXF1, NXN, NXPH4, NXT2, OAS1, OAS3, OCLN, ODF2L, ODR4, OGDH, OGG1, OLFM1, ORAI2, ORAI3, ORC1, ORC6, OSBP2, OSCP1, OSR2, OTUB1, OVOL2, OXSM, P2RX4, P2RY1, P2RY2, P2RY6, P4HA1, P4HA3, P4HTM, PABPC1L, PACC1, PADI4, PAK1, PALLD, PAM, PANK2, PANX2, PAPPA, PARD3, PARP1, PAX6, PAX8, PBDC1, PBLD, PBX1, PBXIP1, PC, PCBD1, PCDH17, PCDHA2, PCDHB14, PCID2, PCNA, PCNX3, PCSK9, PDCD10, PDCD1LG2, PDCD4, PDCD6, PDE4DIP, PDE5A, PDGFA, PDGFC, PDGFRB, PDIA3, PDIA4, PDK1, PDLIM2, PDPN, PDZD7, PDZK1, PEA15, PEF1, PELO, PELP1, PEPD, PER1, PER2, PER3, PFKFB3, PFKP, PGAM5, PGAP1, PGAP2, PGBD1, PGD, PGF, PGK1, PGM1, PHB1, PHETA1, PHF10, PHF7, PHF8, PHGDH, PHLDB2, PIBF1, PICALM, PID1, PIEZO1, PIH1D1, PIK3C3, PIK3CB, PIK3CG, PIK3R2, PIKFYVE, PIM1, PINK1, PIP4K2A, PITPNB, PITX1, PKD1, PKP2, PLA2G6, PLA2R1, PLAGL1, PLAUR, PLCB1, PLCG1, PLCG2, PLD2, PLEKHA1, PLEKHA2, PLEKHB2, PLEKHM2, PLEKHO1, PLIN2, PLK1, PLK4, PLP2, PLSCR1, PMAIP1, PML, PNMA1, PNP, PNPLA2, PNPLA3, PNPLA6, PNPT1, PODXL, POGZ, POLD1, POLDIP2, POLE, POLR1G, POLR2E, POLR2M, PON2, POR, PORCN, POTEF, POTEI, POTEJ, POU2F2, PPARA, PPARD, PPARG, PPFIA4, PPIC, PPIF, PPM1D, PPP1CA, PPP1R1C, PPP1R37, PPP1R7, PPP2CA, PPP2R1A, PPP4R1, PRAME, PRCP, PRDM10, PRDM15, PREPL, PRICKLE1, PRKAA2, PRKAG2, PRKCA, PRKCD, PRKCI, PRKCQ, PRKCZ, PRKD1, PRLR, PRMT1, PRMT5, PRMT9, PRNP, PROC, PROM2, PROS1, PROSER1, PROX1, PRPF31, PRPS1, PRR11, PRRT2, PRRX1, PRXL2A, PSD3, PSIP1, PSKH1, PSMA6, PSMB5, PSMC2, PSMC5, PSMD1, PSMD2, PSMD3, PSMD4, PSME3, PTAFR, PTBP1, PTBP2, PTCH1, PTEN, PTGER4, PTGES, PTGES3, PTGS1, PTGS2, PTHLH, PTK2B, PTK6, PTK7, PTP4A1, PTP4A3, PTPA, PTPN1, PTPN11, PTPN2, PTPRF, PTPRG, PTPRJ, PTPRU, PTTG1, PTX3, PUM3, PUSL1, PVR, PYCARD, PYGB, PYGL, PYM1, R3HDM2, RAB28, RAB5A, RAB7A, RAB8A, RABL2B, RAC1, RACGAP1, RAD50, RAD51, RAD54L, RAD54L2, RAF1, RAG1, RALGPS1, RAN, RANBP3, RANGAP1, RAPGEF3, RAPGEF5, RARA, RASD2, RASSF1, RASSF4, RASSF8, RAVER1, RBL2, RBM10, RBM12, RBM14, RBM19, RBM23, RBM38, RBMS2, RBMS3, RBPJ, RBPMS, RBX1, RCC1, RCN2, RCOR3, RECK, RECQL4, REEP6, REL, RELA, RELT, REPS1, REST, RETREG3, REXO2, RFC3, RFC4, RFC5, RFTN1, RFX2, RFX5, RGPD1, RHEB, RHOA, RHOC, RHOT1, RIDA, RIGI, RILPL1, RIMS3, RIPK1, RIPK2, RIPK3, RIPK4, RLF, RMDN1, RMND5A, RMP64, RNASEL, RNF128, RNF180, RNF2, RNF26, RNF31, RNF38, RNF39, RNF43, RO60, ROBO4, ROCK1, ROR1, ROR2, RPA2, RPA3, RPF1, RPN1, RPS6KA5, RPUSD2, RRAD, RREB1, RRM2, RRP12, RRS1, RSAD2, RSPH9, RSPRY1, RSRC1, RTKN2, RTL1, RUBCN, RUFY2, RUNX1, RUNX1T1, RUNX2, RUNX3, RUVBL1, RUVBL2, RWDD4, RXRA, S100A3, S1PR1, S1PR3, S1PR5, SAA4, SAC3D1, SAMD4A, SAMD5, SAMD9, SAMHD1, SAPCD2, SART3, SASH1, SAT2, SATB1, SATB2, SBNO2, SCAPER, SCARB1, SCFD2, SCML2, SCN3A, SCN4B, SCN8A, SCNN1A, SCNN1G, SCPEP1, SCRIB, SCRN1, SDC2, SDC3, SDF2L1, SDHA, SDHB, SDK2, SEC13, SEC23B, SECISBP2L, SEL1L, SELENOT, SELPLG, SEMA3A, SEMA3C, SEMA3D, SEMA3F, SEMA4B, SEMA4C, SEMA7A, SENP6, SEPTIN5, SERPINA3, SERPINA5, SERPINB2, SERPINB5, SERPINB7, SERPINF2, SESN2, SESN3, SETD4, SF3B4, SFXN2, SGK1, SGSH, SH2B2, SH2D2A, SH3BGRL2, SH3BP5, SH3RF2, SH3TC2, SHANK3, SHARPIN, SHC1, SHFL, SHLD1, SHLD2, SHMT1, SHMT2, SHROOM1, SIGIRR, SIGMAR1, SIM2, SIN3A, SIRT2, SIRT3, SIRT6, SIRT7, SKA3, SKP2, SLC12A6, SLC16A4, SLC17A5, SLC1A1, SLC1A3, SLC20A2, SLC22A1, SLC22A4, SLC24A1, SLC25A10, SLC25A11, SLC25A13, SLC25A39, SLC25A4, SLC26A2, SLC29A1, SLC29A3, SLC2A1, SLC2A3, SLC2A4RG, SLC38A7, SLC39A11, SLC43A2, SLC5A3, SLC61A1, SLC6A9, SLC9A1, SLCO1B3, SLFN11, SLFN5, SLIT2, SLMAP, SMAD2, SMAD3, SMAD4, SMAD7, SMAP2, SMARCA1, SMARCA5, SMARCC1, SMC1A, SMC4, SMN1, SMO, SMOC2, SMTN, SMYD3, SNAI2, SNRPB, SNRPD1, SNRPD3, SNTB2, SNURF, SNX10, SNX16, SNX29, SNX30, SNX33, SNX8, SOCS1, SOCS2, SOD1, SORCS2, SORD, SORL1, SORT1, SOS1, SOST, SOSTDC1, SOX18, SOX2, SOX6, SOX9, SP110, SP3, SPAG1, SPAG5, SPART, SPATA18, SPATA7, SPATS2, SPECC1, SPECC1L, SPHK1, SPICE1, SPIN1, SPIN2A, SPRYD7, SQLE, SQSTM1, SRA1, SRCAP, SRCIN1, SREBF1, SREBF2, SRI, SRPK1, SRPX, SS18, SSBP3, ST14, ST6GAL1, STAT1, STAT2, STAT3, STAT5A, STAT6, STAU1, STAU2, STC2, STEAP1, STH, STIM1, STING1, STK16, STK31, STK35, STMN1, STMN3, STOML1, STRIP1, STRIP2, STS, STX11, STX1A, STXBP4, STXBP5, SUGCT, SULF1, SULT1A1, SUMO1, SUMO4, SUPV3L1, SUV39H1, SVIL, SWT1, SYK, SYNGR3, SYNM, SYNRG, SYTL2, SYVN1, TAP1, TAP2, TASOR, TASOR2, TBC1D8B, TBCK, TBL1Y, TBP, TBX15, TBX2, TBX3, TBXA2R, TC2N, TCEANC2, TCF3, TCF7, TCFL5, TCOF1, TCP1, TDRD3, TDRD7, TEC, TECPR1, TEDC1, TEFM, TENT5B, TERF2, TERT, TET1, TEX30, TFAM, TFE3, TFEB, TFPI2, TFRC, TGFA, TGFB1I1, TGFB2, TGM2, THAP11, THAP3, THBS1, THRA, THRB, THUMPD3, THYN1, TIAM1, TIAM2, TICAM1, TICAM2, TICRR, TIGD5, TIMM29, TIMM50, TIMP2, TIMP4, TINAGL1, TJP1, TJP2, TK1, TKT, TLE6, TLR2, TLR4, TLR6, TM9SF4, TMBIM4, TMEM106B, TMEM109, TMEM120B, TMEM123, TMEM126A, TMEM130, TMEM185A, TMEM192, TMEM200A, TMEM209, TMEM33, TMEM39A, TMEM45A, TMEM97, TMEM98, TMPO, TMPRSS13, TMTC3, TMTC4, TNC, TNF, TNFRSF10A, TNFRSF10B, TNFRSF10D, TNFRSF11B, TNFRSF12A, TNFRSF13C, TNFRSF21, TNFRSF6B, TNFSF10, TNFSF12, TNFSF13, TNFSF14, TNIP1, TNKS, TNPO3, TOLLIP, TOM1L2, TOMM34, TOMM40, TONSL, TOP1, TOP1MT, TOP2A, TOP2B, TOP3B, TOPBP1, TOR1A, TOR3A, TOX, TOX2, TP53, TP53BP1, TPBG, TPCN1, TPMT, TPPP, TPPP3, TPX2, TRAF2, TRAF3IP2, TRAF4, TRAF5, TRAF6, TREM2, TREX1, TREX2, TRIB1, TRIB2, TRIB3, TRIM21, TRIM23, TRIM25, TRIM47, TRIM5, TRIM55, TRIM65, TRIM66, TRIP13, TRPC1, TRPM4, TRPS1, TRPV1, TRPV4, TRPV6, TRUB1, TSHZ1, TSLIG3A, TSLP, TSPAN10, TSPAN12, TSPAN13, TSPAN14, TSPAN3, TSPAN31, TSPAN4, TSPAN7, TSPAN9, TSPO, TSPOAP1, TSPY1, TSSC4, TTC12, TTC23, TTC4, TUBA4A, TUBB, TUBB2A, TUBB3, TUBB6, TUBD1, TUBG1, TUFM, TUSC2, TWIST1, TWIST2, TWSG1, TXNDC16, TXNDC9, TXNRD1, TYK2, TYMP, TYMS, TYRO3, U2AF2, UBA1, UBAP2, UBASH3B, UBD, UBE2L3, UBE2T, UBR3, UBTF, UCP2, UGDH, UGT1A1, UGT1A4, UHRF1, ULBP2, ULK1, ULK2, UNC119, UNC45A, UNG, UPF1, URGCP, USF1, USP32, USP38, USP5, USP9Y, UTP23, UTRN, VAMP5, VASP, VDAC1, VEGFA, VEGFB, VGF, VGLL3, VHL, VIPR1, VLDLR, VPS13A, VPS13B, VPS4A, VPS50, VSNL1, VWA8, WARS1, WAS, WASHC3, WBP2, WDFY3, WDHD1, WDR12, WDR26, WDR55, WDR72, WDR74, WDR77, WDR90, WEE1, WFS1, WNT5A, WNT5B, WRN, WWC1, WWP1, WWP2, WWTR1, XCL2, XDH, XPC, XPNPEP1, XPNPEP3, XPO6, XPO7, XRCC3, XRCC6, YES1, YIF1B, YIPF5, YJEFN3, YTHDC2, YWHAQ, YWHAZ, ZBP1, ZBTB1, ZBTB25, ZBTB3, ZBTB33, ZBTB4, ZC3H12A, ZC3H18, ZC3H7A, ZC3HAV1L, ZC4H2, ZCCHC17, ZCCHC2, ZCCHC8, ZDHHC17, ZEB1, ZEB2, ZER1, ZFHX3, ZFHX4, ZFPL1, ZFYVE26, ZMIZ1, ZMIZ2, ZMPSTE24, ZMYM1, ZMYM3, ZNF142, ZNF165, ZNF232, ZNF296, ZNF326, ZNF341, ZNF346, ZNF395, ZNF410, ZNF449, ZNF469, ZNF512, ZNF608, ZNF683, ZNF76, ZNF827, ZPR1, ZSCAN26, ZSWIM6, ZUP1, ZYX
